Paper: PMC3648447
Gene lists read by software from the paper's tables and supplementary files (Rummagene). Names were converted to human gene symbols, whatever the organism studied; row order is not kept.

Column: 1750-1172-8-34-S1.docx-0-GENE
Caption: (Invitrogen). After treatment with DNase I (Ambion), first strand cDNA synthesis was performed with **1**  Additional file 1: Table S1Sequences of oligonucleotides used for real-time PCR  Click here for file
Genes (5): CHAT, GAD1, GAPDH, SLC6A3, TH

Column: 1750-1172-8-34.pdf-4-Unnamed_0; 1750-1172-8-34.nxml--Unnamed_0
Caption: to characterize the selected cells, their surface immunophenotype was analyzed. As shown in Figure **1**  Surface immunophenotype of stem cells isolated from skin biopsies or culture fibroblastsCD49dCD49aCD49bCD29ABCG2CXCR4CD10CD66CD133CD271CD44CD105CD90CD73CD34CD45KDRCD13CD117HLA-DR
Genes (15): ABCG2, ANPEP, CD34, CD44, CXCR4, ITGA1, ITGB1, KDR, KIT, MME, NGFR, NT5E, PROM1, PTPRC, THY1
